Gene lists read by software from the paper's tables and supplementary files (Rummagene). Names were converted to human gene symbols, whatever the organism studied; row order is not kept.

Genes (338): AATF ABCB11 ADAM15 ADAM17 ADAM32 ADAMTS12 ADAMTS3 ADCK1 ADGRB3 ADGRV1 AGO2 AHCY AHNAK AK3 AK9 ALMS1 ALOX5 AMER3 ANAPC5 ANKH ANKRD44 ANTXR1 AP3S1 ARHGAP10 ARHGAP22 ARHGAP26 ARHGAP40 ARIH1 ART5 ATF6 ATG12 ATOH8 ATP13A3 ATP2B2 ATP8A1 BCAS4 BCR BLM BMPR2 BNC2 BPIFC BTBD8 C8orf74 CCBE1 CCDC102B CCNI2 CCNT2 CDC50B CDH2 CEP68 CIROZ CLASP1 CLCN2 CLPP CNNM3 CNTNAP4 COL11A1 CPPED1 CPSF4 CRB1 CRYGS CS CSGALNACT1 CSK CST9L CUX2 CXCL13 CXXC5 CYFIP2 CYP1A2 CYP3A4 CYP3A43 CYP3A7 DARS1 DCUN1D1 DEF6 DELE1 DHX9 DIP2C DNAH2 DOCK2 DORIP1 DPP10 DSTN DTD1 DYM ECPAS EDNRA EEF2 EFNA3 EFNA4 EFNA5 ELP2 ENPP3 ENTREP2 EPHA5 EPHX4 ETF1 ETV5 FABP1 FAM117B FAM170B FAM219A FAM234A FAP FAT4 FGF12 FIG4 FLI1 FLT3 FMN2 FOXH1 FTO FUT6 GALNT18 GALNTL6 GARNL3 GLI3 GOLPH3 GPR153 GPR155 GRAMD1C GREM2 GRID2 GTF2F1 GTF2F2 HAO1 HAPLN1 HECW1 HECW2 HERC2 HERC6 HLA-DOA HLA-DPA1 HLA-DPB1 HMCN1 HMGA2 HMOX1 HSPA9 ICE1 IDH2 IFIH1 IKZF4 IL4 IL5RA INPP4B IP6K3 IRAG1 IRS2 ITGA11 ITGAM ITPR1 JAM2 JARID2 JUN KCNAB1 KCNB2 KCNH7 KDM2A KIAA1217 KIF16B KIF3A KIF6 KLB KLHL3 KNTC1 KRT76 L3MBTL4 LAMB1 LARGE1 LARP4 LCT LDLRAD3 LDLRAD4 LEMD2 LLGL2 LMAN1L LPAR3 LRCH3 MAGI2 MAML3 MAP3K19 MAP3K5 MCM5 MCM6 METTL3 MFAP4 MGAT5 MGST2 MICU3 MLN MTG1 MTHFD1L MTMR7 MTNR1B MUSK MYBPC1 MYO6 MYOF NABP2 NAV2 NBAS NCKAP5 NCS1 NDUFS7 NELL1 NELL2 NFIA NFKB1 NFKBIE NIBAN2 NOD2 NPAS2 NPL NR5A2 NR6A1 NRIP1 NUBPL NXNL2 OLFML2B OR13A1 OXTR PAN2 PAPPA2 PARD3B PCDH7 PCGF5 PCK1 PDGFD PEX5L PHACTR3 PHF21B PKD2L1 PKHD1 PLCB1 PLCXD2 PLEKHG6 PLXNA2 PPARD PPARG PPP1R16B PRKCH PRKD1 PSD3 PTCD3 PTPRB PTPRC PTPRM PTPRN2 PTPRO PTPRZ1 R3HDM1 RAB37 RAB3GAP1 RALGAPA1 RALGPS1 RANBP17 RAPGEFL1 RASGEF1C RBM47 RBMS3 RCN1 RGS7 RIC3 RIIAD1 RIN3 RNF41 RPS6KA2 RPTOR RRP15 RSPO4 RXFP1 SAE1 SATB2 SCRN3 SEL1L3 SEMA5B SEMA6A SEMA6D SEPTIN8 SEPTIN9 SETMAR SH2D4B SHISA9 SLC25A36 SLC2A7 SLC39A11 SLC39A5 SLC44A1 SLC6A1 SMARCA2 SMARCC2 SMIM14 SPMIP6 SPTLC2 STAT2 STIM1 STPG4 SUB1 SUMF1 SYN3 SYT1 TAOK1 TBCCD1 TBXAS1 TEC THSD4 THSD7B TMEM132D TMEM163 TMEM87A TNNI3K TNS1 TNS3 TRIM9 TSHR TSPAN8 TTC7A TUB UBE2J2 UBE2Q1 UBXN4 UHRF2 UNC13B VPS13D VSTM4 WDPCP WNT9B WWOX XKR6 ZAN ZNF620 ZNF621 ZNF787 ZNF831 ZRANB3 ZSCAN25 ZYG11B
Column: pone.0044751.s001.xls-pval_empirical_0_001_filtered_t-Gene
Caption: Fst distribution of inter-genic SNPs. This identified 1,232 SNPs with pB<8.6E−6 and pE <0.001 (**Table S1**)  1,232 genic or near-gene SNPs identified by Fst as top candidates for selection (pB<8.6E−6 and pE <0.001). Significance was assessed using an exact permutation test (Bonferroni corrected p-value pB shown in column Q) and an empirical test based on the Fst distribution of intergenic SNPs (pE : column R). Columns H-M list the number of individuals with each genotype (A1 homozygous, heterozygous, A2 homozygous) in MKK and LWK.(XLS)  Click here for additional data file

Genes (14): ANKH CCDC102B CUX2 ETV5 FGF12 GOLPH3 PKHD1 PTPRC RALGAPA1 RIC3 SEMA6A SEPTIN9 TNNI3K VPS13D
Column: pone.0044751.s002.xlsx-Sheet1-Genes_in_region
Caption: pair in a cluster. The complete set of clusters identified by Fst is in **Table S2**  Genomic regions identified as selection candidates in MKK using Fst and clustering. SNPs having empirical p-value <0.001 with respect to the distribution of intergenic Fst scores were clustered into regions of high linkage disequilibrium using genotype R2 between SNPs. Clusters with maximum XP-EHH score >3 were identified as being MKK associated. Also listed are the maximum Fst score and the maximum XP-EHH score of any SNP in the genomic extent of the cluster.(XLSX)  Click here for additional data file

Genes (258): ABCA2 ABCB9 ABHD14A ABHD14B ACMSD ACVR1C ACY1 ADAM28 AFF3 AGBL3 AGBL4 ANAPC2 ANKH ARHGAP20 ARHGAP39 ARNT ASCC3 ASTE1 ATMIN ATP5MF ATP6V1D BACH1 BRF1 BTBD1 C15orf40 C16orf46 C1QTNF1 C3orf70 CALD1 CANT1 CAPRIN1 CCDC102B CCDC185 CCDC59 CCDC62 CCDC89 CCNT2 CDC14B CENPN CENPP CERS2 CERS3 CIMIP2A CISD1 CLASP1 CLOCK CLTCL1 CMC2 CNGA3 CNOT9 COA5 CPSF4 CREBZF CTDSPL CTNND2 CTSK CTSS CYP3A5 CYP3A7 CYTIP DARS1 DGAT2 DHX57 DLG2 DNA2 DOK5 DUSP7 EIF2S1 ELMO1 ENGASE EPHB6 EXD3 FANCM FBXO36 FER1L6 FKBP3 FKBP6 FNDC1 FOXA2 FOXE1 FOXN2 FRMD4B FRMPD1 FSIP2 GAB2 GALM GAPVD1 GARIN2 GEMIN6 GJB7 GLI2 GLIS3 GOLPH3L GRM8 HEMGN HIP1R HMGCLL1 HMHB1 HOMER2 HORMAD1 HPSE2 HSD17B3 HSPA5 IGF2R IGSF5 INPP4A IPMK ITGAE ITGB8 ITPR1 ITPRID2 KCND2 KCNH8 KCTD10 KIAA0040 KLHL28 KRT1 KRT77 LCN12 LCNL1 LCT LGALS3BP LMBR1 LMOD3 LRMDA LRP1B LRRC7 MAN2A1 MAP3K19 MAP4 MAPKAP1 MAS1 MCM6 METTL15 METTL25 MGAT5 MMAB MPZ MTA1 MVK MYO1H NAT10 NCKAP5 NDUFS2 NEK11 NELFB NIFK NKX2-3 NLRC4 NOM1 NR1I3 OAS3 OR10R2 OTULIN P2RX5 PACS2 PALS1 PBX3 PCBP4 PCP4L1 PHACTR1 PIKFYVE PLCD4 PLCL2 PLEK2 PNLIPRP1 PNLIPRP3 POC1A PPP2R2B PPP6C PRPF39 PRXL2C PTK2 R3HDM1 RAB3GAP1 RABEPK RABGAP1 RARB RBFOX3 RC3H2 RIMS1 RPH3A RPL8 RPS6KA2 SCAI SDHC SEC24B SETDB1 SIGLEC6 SLC25A16 SLC44A1 SLCO4C1 SLCO6A1 SND1 SNX9 SOFU1 SPAM1 SPAST SPATS2L SRPK2 SRSF7 STK3 STPG3 SUMF1 SUSD4 SYT1 SYTL2 TENT5C TET1 THSD7B TLR5 TMC1 TMEM126A TMEM163 TMEM165 TMTC2 TOGARAM1 TOMM40L TOP2B TPRN TRIM50 TRIP12 TRMO TRPV5 TRPV6 TSPAN12 TTN TYW1B UBAP2 UBE2R2 UBE3B UBXN4 USP37 UVRAG VILL VPS37B VPS8 VWA3B WAC ZBTB26 ZBTB6 ZIC1 ZIC4 ZKSCAN5 ZNF175 ZNF251 ZNF287 ZNF292 ZNF34 ZNF510 ZNF517 ZNF624 ZNF655 ZNF7 ZNF704 ZNF789 ZRANB3 ZSCAN25
Column: pone.0044751.s003.xls-Supplementary_Table_2b-Gene
Caption: top 0.02% of non-overlapping SNP windows identified 196 regions likely to be under selection (**Table S3**)  SNPs identified as selection candidates using the iHS metric. Sliding windows of 50 SNPs each were scored for fraction of SNPs with |iHS| >2. SNPs with |iHS| >2 that occur in the top 0.02% of non-overlapping genomic windows are listed.(XLS)  Click here for additional data file

Genes (6): CCDC102B CFDP1 DSCAML1 FGF12 SEMA6A SEPTIN9
Column: pone.0044751.s006.xlsx-Sheet1-Genes
Caption: (0.017), while Fst between MKK and Yoruba from Nigeria (YRI) is significantly higher (0.027) (**Table S6**)  Genomic regions identified as selection candidates in MKK using the XP-EHH statistic, with LWK as the reference population. SNPs with genome-wide significant scores (XP-EHH > = 4.796, two-tailed Bonferroni corrected p< = 0.05) were assigned to a cluster if they had genotype R2≥0.25 with another SNP in the cluster. This identified contiguous genomic regions as candidates for selective sweeps. Clusters that overlapped in genomic extent were merged. Column F and G list the number of significant SNPs occurring in the genomic extent of each cluster, and their rsids.(XLSX)  Click here for additional data file

Genes (23): ACMSD ANKH CCDC102B CCNT2 CFDP1 CXCR4 CYTIP DARS1 DSCAML1 FGF12 IL13 LCT MAP3K19 MCM6 MGAT5 OTULIN R3HDM1 RAB3GAP1 SEMA6A SEPTIN9 TMEM163 UBXN4 ZRANB3
Column: pone.0044751.s005.xlsx-Sheet1-Gene
Caption: <0.05 (two-tailed) were chosen as potentially significant candidates for selection. These are listed in **Table S5**  SNPs identified as candidates for selection in MKK using the XP-EHH statistic, with LWK as the reference population. All SNPs listed have scores exceeding the threshold for genome-wide significance (XP-EHH > = 4.796, two-tailed bonferroni corrected p< = 0.05).(XLSX)  Click here for additional data file

Genes (39): ADAM28 AFF3 ARHGAP20 ASCC3 BACH1 CCDC102B CERS3 CLTCL1 FER1L6 FOXA2 GAB2 GLIS3 HPSE2 IGSF5 ITGB8 ITPRID2 LRRC7 MAN2A1 MAP4 NNT OR10R2 PHACTR1 PIKFYVE PNLIPRP3 PPP2R2B PTK2 RPH3A RPS6KA2 SLC44A1 SPATS2L SRPK2 STK3 SYT1 TENT5C TMC1 TTN WAC ZNF624 ZNF704
Column: pone.0044751.s004.xls-Sheet1-Genes
Caption: candidates for selection in MKK are in Table 3 (the complete list is in **Table S4**)  Genomic regions identified as selection candidates in MKK using the iHS statistic. Sliding windows of 50 SNPs each were scored for the fraction of SNPs with |iHS| >2. The top 0.02% of non-overlapping windows were identified as candidates for selection. These windows were then merged on the basis of linkage disequilibrium (estimated using genotype R2 between SNPs with |iHS| >2).(XLS)  Click here for additional data file

Paper: PMC3461017
